Paper: PMC9580887
Source: Rummagene, which extracts columns of genes from supplementary tables. Genes are given as human symbols even where the study used another organism, and not in the table's order.

Column: MOL2-16-3720-s001.doc-5-Gene_ID
Caption: written consent of each subject. The clinical characteristics of T‐ALL patients are summarized (Table **S1**)  Fig. S1. The effect of GAS2 silencing on the colony‐forming cell (CFC) production of normal hematopoietic CD34+ cells. Fig. S2. The effect of GAS2 silencing on cell cycle status of Jurkat cells. Fig. S3. The effect of GAS2 silencing on apoptosis of Jurkat cells. Fig. S4. GAS2 silencing inhibits Jurkat cells to generate leukemia in immunodeficient mice. Fig. S5. CXCR4 or GAS2 silencing inhibits ERK phosphorylation. Fig. S6. Interaction between GAS2 and CXCR4 in Jurkat cells. Fig. S7. The surface expression of CXCR4 in Jurkat cells upon various viral infections. Fig. S8. The expression of GAS2 and CXCR4 in leukemic cells were detected. Fig. S9. Kyoto Encyclopedia of Genes and Genomes (KEGG) enrichment analysis of differentially expressed transcripts comparing GAS2 silenced Jurkat cells with their control. Fig. S10. CXCR4 silencing inhibits the growth of primary T‐ALL cells. Fig. S11. NOTCH1 and c‐MYC are aberrantly expressed in T‐ALL patients. Fig. S12. Colony‐forming cell production of the bone marrow cells from CKO and flox/flox mice. Fig. S13. Gas2 depletion has no evident effects on the coefficients of major organs. Table S1. The characteristics of T cell acute lymphoblastic leukemia patients recruited in this study. Table S2. The primers used in this study for RT‐qPCR analysis. Table S3. The antibodies used for western blot, immunofluorescence, and immunoprecipitation in this study. Table S4. The shRNA sequences used in this study. Table S5. The primer sequences used for the genotyping in this study. Table S6. The differentially expressed transcripts upon GAS2 silencing in Jurkat cells identified by RNA‐seq  Click here for additional data file
Genes (349): MAL KCNH2 CTSG KIAA1549L TOX2 OGN RPLP0 ELL2 STK17B ZBTB16 PTPN3 RHOU TMEM151B DUSP10 SUCLA2 H2AC6 NRARP MT1F SH2D5 UNG ADAM33 SLC16A4 MCMDC2 ENDOD1 STAT4 ASS1 DPEP2 KIF13A STEAP1 CYP26B1 TECTA NEK6 LIF FSBP KIF5C MTCL1 CXorf49B HOXD8 ARL2BP STXBP6 EFEMP1 RBM38 NIPAL1 RFX8 TLL1 PCBP3 RORB ABCA1 CNGA4 CAPN3 DLAT NPB RND2 AHNAK GREB1L CD1B HLA-DRB1 GDF1 ASPRV1 CXorf49 PAG1 ZC3H10 EVPL LRRD1 PTK2 PRDM1 BCHE CDRT4 SPIB DTX1 ANXA3 SAXO3 PRG4 ALDH3B1 TDRD9 RAMP2 CD69 S1PR1 H2BC21 TENT5C SMAD6 TMOD4 PLEKHA6 IL17RE TSPAN14 TLN2 PXYLP1 UGT3A2 COL1A1 TEX14 ASNSD1 POLR1G CHST12 GPR157 ID1 IGLL1 CRPPA CELF5 CXorf58 STEAP2 OPRL1 GZMM HES4 FBXL13 UBXN10 ATP9A MTURN DAB2IP AGAP9 DOK3 ACKR2 ASPDH PTCH2 SLC17A9 ST6GALNAC2 ATAD3C ADAMTS1 JAKMIP2 BTG2 CABP1 TIAM1 CD1D RASA3 DZIP1L NETO1 CDH26 DDC MT1E SACK1F SLC4A4 SERPINB2 ID3 TLR5 DHX40 KRT86 TNFRSF4 NUS1 JPH3 NOG EGR2 TPD52 CCR5 CEBPE CYP51A1 VIPR2 HEPH GFRA1 PPM1H SULT1A3 TRPV6 SIX2 LTB ZFYVE21 LRRC28 TNF COL18A1 EPHB2 GDF15 DCUN1D4 AKAP7 CRIP2 SMARCA1 ELOA2 ZNF610 CXXC5 GPC5 MDK DOK6 NTRK3 SLC26A4 CLEC12A SGK1 IQCN SOX5 NXF3 ABCD2 H4C8 KCNN1 PTGES ZCWPW1 DPP10 C11orf42 DDN TRNP1 ESPN PHOSPHO1 AMMECR1 MAML3 DCHS1 MMP16 TPCN2 SAMSN1 FLT3LG DNAL1 RASL11A RIMS2 CHD7 RAB3D SP5 CD1E BGLAP SEC61A1 ZBTB20 ATP2B4 BLNK IRF7 NBPF20 ZSCAN2 KCNC1 CXCR6 ADORA2A GATA1 LGI3 EPSTI1 GNB3 PPT1 PLEKHF1 ZNF467 ALDH3B2 NOTCH1 CNN3 CCR1 STRADB CTNND1 LRRC18 KIAA1217 IL12RB1 GAS2 COL27A1 FGF8 C21orf91 SLC26A7 PDGFC GPC4 FERMT1 APBA1 ST8SIA6 RGS18 DCLK3 RORC FAIM2 ADCYAP1 FBXL16 MASP2 TMEM266 ADARB2 BZW1 EOMES ALDH1A2 CD244 NETO2 DDB1 ZIC2 TACC2 SOCS2 SLC16A9 SLC22A16 DNTT KANK4 ETFBKMT GPR18 ZNF33A GARNL3 SLIT1 STARD7 MFAP4 SPTA1 CCND2 MYLIP MORN3 C9 SZRD1 GZMH RAB3IL1 GABRB2 KLF2 MPZL1 SIX6 ZBTB38 IL1R2 SLC2A3 CD52 GZMK AOX1 NEFM OPALIN ARG1 SLC25A21 GPR83 ABCB10 CD226 SOSTDC1 PATL2 HKDC1 RAET1E EGLN3 PPM1E PROX1 IDH3A ARHGEF10 SLC52A1 ADCY6 KIRREL1 PKIB LRTM3 CR2 TRIM32 XRCC6 KLF4 EHD2 FGF13 SIRPA PLAAT5 BHLHE23 SCAMP1 ARHGAP18 DPYS CD1C SOCS1 HES1 ANKRD22 ATP5F1C NAIP SH3TC1 MUC20 TSPAN32 ARRDC3 EPHA1 ANO7 SYT7 NRTN AGPAT3 FOS CCR8 SLC7A5 UBE2Q2 WNT10B BCL6 SC5D SNAP91 SCG2 ALG5 JAG1 CD1A GZMB CCR2 CDKN1A NEGR1 TC2N

Column: MOL2-16-3720-s001.doc-5-Gene_name
Genes (358): GZMM ADARB2 CCR1 PHOSPHO1 CD1B LGI3 NOG ARHGEF10 SERPINB2 ATP9A ARRDC3 DZIP1L EHD2 KCNN1 IL1R2 DDB1 GPR83 ST8SIA6 ZBTB38 NXF3 GDF15 PKIB PTPN3 ZCWPW1 UBXN10 AMMECR1 HEPH SEC61A1 GZMB TMOD4 CHD7 RASA3 UGT3A2 ALDH3B1 EGLN3 JAG1 SLC17A9 APBA1 XRCC6 FBXL16 ATAD3C CXorf49B TC2N DCUN1D4 SNAP91 DPEP2 ELOA2 ADORA2A HLA-DRB1 CDKN1A ACKR2 PDGFC GZMH NCOR2 TACC2 EVPL TMEM266 ZNF33A TSPAN14 CXXC5 TRPV6 MCMDC2 KIF5C NUS1 TOX2 DLAT CCR5 AOX1 HES1 SYT7 ZC3H10 DCLK3 RAB3IL1 ADAM33 SLC4A4 CYP51A1 IDH3A NPB PPT1 NEGR1 TPD52 SLIT1 TRNP1 MUC20 ZNF610 NETO2 IRF7 PPM1H GAS2 C9 AGPAT3 CDRT4 TNF COL1A1 NEFM ID3 HKDC1 CCND2 FSBP GARNL3 DDN KIF13A FOS SLC2A3 TIAM1 PATL2 ASNSD1 CYFIP1 ATP5F1C STEAP1 EPHA1 SH2D5 TNFRSF4 RAMP2 ZBTB16 KCNC1 BZW1 CHST12 CD52 MMP16 C21orf91 GPR18 DUSP10 ALDH1A2 MPZL1 GPC4 DPP10 PRAG1 STXBP6 H4C14 SC5D PTGES UNG BHLHE23 TMEM151B TEX14 CAPN3 NETO1 ZFYVE21 LTB TSPAN32 BCL6 RGS18 CD244 OGN ARL2BP CRIP2 STK17B FBXL13 RHOU SPTA1 RAB3D SOCS1 SH3TC1 LIF ENDOD1 CELF5 TPCN2 OPRL1 FERMT1 ASS1 ABCD2 S1PR1 RIMS2 MORN3 MRPL30 UBE2Q2 ID1 ELL2 H4C15 KCNH2 ZBTB20 KIAA1217 ABCB10 PAG1 SLC16A9 HOXD8 FLT3LG H4C8 DOK6 MAML3 MASP2 LRTM3 SLC25A21 GDF1 GPR157 CABP1 CCR8 TECTA LRRD1 PRDM1 BLNK GNB3 MTURN TRIM32 EPSTI1 ANO7 SIRPA STARD7 CD1E GABRB2 ALDH3B2 MDK SUCLA2 JPH3 SOSTDC1 MYLIP PTK2 ARG1 MTCL1 CLEC12A NOTCH1 SLC22A16 FGF8 RFX8 CNN3 TLL1 MFAP4 CR2 DTX1 NBPF8 AHNAK EOMES IGLL1 COL27A1 IQCN SPIB DHX40 STRADB RORB PLA2G2C WNT10B SMAD6 CD1C PRG4 SLC26A7 FGF13 CCR2 EPHB2 SAXO3 JAKMIP2 NIPAL1 C2orf15 ZIC2 C11orf42 NRARP NRTN NAIP PLAAT5 STEAP2 IL12RB1 CTSG SULT1A3 GATA1 CD226 ALG5 RPLP0 DOK3 NTRK3 SLC7A5 BCHE ASPDH CD1D KANK4 SCAMP1 SACK1F PXYLP1 POLR1G TDRD9 KIAA1549L IL17RE PTCH2 SMARCA1 ASPRV1 HFE ESPN RASL11A CNGA4 SOX5 CRPPA CTNND1 RBM38 OPALIN FAIM2 SZRD1 KLF2 BGLAP SCG2 PROX1 RORC GREB1L EFEMP1 ST6GALNAC2 CXorf49 PPM1E DCHS1 CDH26 TLR5 DNAL1 SLC16A4 SAMSN1 ABCA1 SOCS2 SP5 SLC26A4 TLN2 SIX2 CD69 KIRREL1 DNTT PLEKHA6 KRT86 PCBP3 VIPR2 H2AC6 SIX6 MT1F GFRA1 AKAP7 LRRC28 RAET1E MT1E CXCR6 CXorf58 ZSCAN2 DDC SLC52A1 LRRC18 SGK1 PLEKHF1 ARHGAP18 ATP2B4 H2BC21 CYP26B1 COL18A1 ADCYAP1 ANKRD22 TENT5C CD1A GZMK NEK6 GPC5 ANXA3 ETFBKMT ZNF467 EGR2 ADCY6 DAB2IP SPON1 KLF4 RND2 STAT4 MAL HES4 ADAMTS1 CEBPE DPYS BTG2
